Source: Rummagene, which extracts columns of genes from supplementary tables. Genes are given as human symbols even where the study used another organism, and not in the table's order.

Genes (81): ATP2A1, CACNA1A, CACNA1B, CACNA1C, CACNA1D, CACNA1G, CACNA1H, CLDN1, CLDN11, CLDN12, CLDN15, CLDN17, CLDN23, CLDN4, CLDN5, CLDN7, CNNM2, ENTPD1, ENTPD4, ENTPD5, GSDME, ITPR1, ITPR2, ITPR3, MAGT1, MCU, MICU1, MLKL, MMGT1, MRS2, MT-ND1, MT-ND2, MT-ND3, MT-ND4, MT-ND4L, MT-ND5, MT-ND6, NIPA1, NIPA2, NT5E, ORAI1, P2RY14, P2RY2, P2RY4, P2RY6, PGAM5, RIPK1, RIPK3, RYR1, RYR2, RYR3, SLC41A1, SLC41A2, SLC8A1, STIM1, STIM2, TRPA1, TRPC1, TRPC3, TRPC4, TRPC5, TRPC6, TRPC7, TRPM1, TRPM2, TRPM3, TRPM4, TRPM5, TRPM6, TRPM7, TRPM8, TRPV1, TRPV2, TRPV3, TRPV4, TRPV5, TRPV6, UPRT, VDAC1, ZDHHC13, ZDHHC17
Column: 41598_2024_62434_MOESM5_ESM.xlsx-Expression_of_Gene_of_Interest-Genes

Paper: PMC11109148
